Source: Rummagene, which extracts columns of genes from supplementary tables. Genes are given as human symbols even where the study used another organism, and not in the table's order.

Genes (12): FUS, TARDBP, TBK1, DCTN1, SQSTM1, CCNF, OPTN, SETX, ANG, VCP, UBQLN2, SOD1
Column: 12859_2023_Article_5338.nxml--Gene; 12859_2023_Article_5338.nxml--gene; 12859_2023_Article_5338.nxml--Unnamed_0; 12859_2023_5338_MOESM16_ESM.xlsx-Supplementary_Table_16-Supplementary_Table_16_AUC_for_the_individual_features; 12859_2023_5338_MOESM15_ESM.xlsx-Supplementary_Table_15-Supplementary_Table_15_AUC_for_MOVA_and_distance_to_known_pathogenic_mutations; and 1 more
Caption: genes (TARDBP, FUS, SETX, TBK1, SOD1, VCP, and UBQLN2) showed AUC ≥ 0.70 (Table **3**)  AUC for combination of MOVA and other methodsOnlyTARDBPFUSSETXTBK1OPTNSOD1VCPSQSTM1ANGUBQLN2DCTN1CCNFAverage

Genes (35): SETX, PRPH, ALS2, SIGMAR1, VCP, NEFH, HNRNPA1, KIF5A, GLE1, ERBB4, TIA1, SPG11, DAO, SQSTM1, SOD1, VAPB, TUBA4A, UBQLN2, ANXA11, OPTN, DCTN1, TAF15, PFN1, FIG4, EWSR1, CHMP2B, CHCHD10, ANG, HNRNPA2B1, DNAJC7, TARDBP, TBK1, CCNF, FUS, MATR3
Column: 12859_2023_5338_MOESM1_ESM.xlsx-Supplementary_Table1-Supplementary_Table_1_Number_of_ALS_causative_gene_types
Caption: of ALS-causing mutations in known ALS-causing genes using HGMD Professional 2022.4, and the top **1**  Additional file 1: Table S1. Number of ALS causative gene types

Paper: PMC10197232
